Paper: PMC8452390
Gene lists read by software from the paper's tables and supplementary files (Rummagene). Names were converted to human gene symbols, whatever the organism studied; row order is not kept.

Column: BMRI2021-4593759.nxml--Formulation_code
Caption: skin. Developed EO-loaded ELVs were varied in the size range of 192.0 nm-543.1 nm (**Table 3**)  Results of vesicle size, polydispersity index, and encapsulation efficiency of ethanolic lipid vesiclesG1G2G3G4G5G6C1C2C3C4C5C6
Genes (10): CLIC1 C6orf47 BAG6 PRB3 C5 C4A C2 GPANK1 C6 C3
